Paper: PMC12570475
Gene lists read by software from the paper's tables and supplementary files (Rummagene). Names were converted to human gene symbols, whatever the organism studied; row order is not kept.

Column: msphere.00367-25-s0005.docx-4-Atom
Genes (12): C6 NUCLEOLIN C12orf57 PLAC8 C4A BBS9 TBL1XR1 SUPT20H C3 C9 C7 C2

Column: msphere.00367-25-s0005.docx-4-Atom_1
Genes (13): C7 C4A C5 PLAC8 TBL1XR1 C3 C6 C2 C9 C12orf57 NUCLEOLIN BBS9 SUPT20H
